Paper: PMC7495112
Source: Rummagene, which extracts columns of genes from supplementary tables. Genes are given as human symbols even where the study used another organism, and not in the table's order.

Column: mmc2.xlsx-All_identified-Unnamed_3
Caption: least two individual peptides. A list of all identified proteins can be found in **Table S1**  Table S1. List of Identified Proteins; Related to Figure 3
Genes (2345): CHN1, NUP133, LMNB1, PABPC4, PDCL3, IGF2BP2, TUBB6, OPA1, A1BG, PRMT1, COMMD5, THYN1, RPL27, ADPRS, KRAS, GFM2, RPL13, PCNA, ANK2, CSNK1A1, RRAD, EIF5, STOML2, CDC37, MAP1B, IPO7, SPTA1, PRKAR2A, API5, AP1G1, HPX, ETFDH, FAM120C, CTPS1, CYB5B, SERPING1, MRPL39, IRGQ, ENPEP, CLIC4, RAN, COPA, RPS25, PABPC1, HYOU1, PLBD1, ANXA4, TLN2, HTRA1, OGN, CSDE1, PLEC, ARMCX3, UBR3, SFPQ, ATP6V0A1, PTCD3, RUVBL2, ANXA2, NUP205, MRAS, IVNS1ABP, IVD, AHCYL1, RPL3, SHANK3, PRDX4, GC, BCKDK, USP9X, COBL, SLC12A2, RPL18A, SVIL, PTGES3, SMARCA5, ROCK1, SPATS2L, CALD1, DHX15, HCFC1, OSBPL11, ABCB8, HSPB3, MDH2, GATD3, RPS21, GUF1, STRN, BCAM, RPS10, CAPN2, EPB41L3, OXA1L, TNNC1, RPS3, SEC11A, CHMP7, LRRFIP2, CARS1, CDH5, PPA1, FAF1, P4HA1, PABPN1, PMPCA, KARS1, ANK1, ALDH3A2, EPB42, HSPA9, FABP5, CLASP2, SF3A3, CACYBP, TCAP, CAV1, OLFML2A, COPB1, DAD1, LXN, MDP1, PUF60, MYBBP1A, NDUFA6, STIP1, DLST, PLAA, SF3B5, PACSIN2, DPM1, RPS4X, RTCB, CDK5, ALG11, SKP1, NFU1, HSPB1, TIGAR, STAG2, ME3, SRPRB, MDH1, PARP3, ACTL6A, DCN, RPL15, MYH3, FXN, ARPC3, ADPGK, RAP1GDS1, BUB3, MAP2K4, FARS2, ADSL, PFKL, FKBP10, FERMT3, CCT5, FN3KRP, PXDN, RHOG, MYL3, FLNB, SOD1, AP2B1, CALM3, PACS1, HSD17B14, SLC25A6, SEPTIN10, PDLIM7, CHMP2A, CAPNS1, CSNK2A1, FHL2, S100A10, RBM39, UBQLN1, INPPL1, FBL, RPL36, LSM6, BDH2, PRPF8, HACL2, VPS29, KIF13B, IDH1, UMPS, MFF, ATP1B1, MYZAP, PKLR, FLOT2, PGRMC2, SCFD1, EHD4, HSD17B10, TBCB, SSB, TECR, ARHGDIA, PTBP2, ANP32A, CLPX, ITGA5, USP15, NUCLEOLIN, DMAC2L, ORM1, CNN1, COL6A2, ACOX1, TARS3, MRI1, GK, RSU1, HSPD1, STBD1, IDH3G, CDK5RAP3, RNF20, STT3A, TIMM13, APOH, SNX27, TTLL12, NAE1, GLYR1, PHYH, MYOZ2, COQ5, FARSB, TPT1, VWA8, TBCD, DIS3, SYNE1, ACTR1B, SLC4A1, MRPL24, ENDOD1, SAMM50, PDLIM4, FKBP4, MRPL45, TNS2, UGP2, SET, NEXN, HDHD5, PUS7, KLC1, COQ10A, GGA1, CSNK2A2, NHLRC2, HTRA2, FARSA, RPS15A, EIF1AY, RPS18, PSMA3, DLAT, TIMM21, NBAS, LGALS3BP, DNAJC11, VAT1, GPI, EML1, ACP6, DNAJA2, GMPS, CTSB, MTX2, BPGM, HNRNPF, PARK7, NRDC, DCTN3, GJA1, SYAP1, PCYOX1, SNW1, PSPC1, TMED10, MRPS26, ARF1, HEBP1, ATP5F1D, LIG3, PTGES2, RDH14, ECI1, CTSC, CCDC25, NEB, UBE2V2, EEF1D, TMEM43, APOO, HOMER2, CES1, CAPZA2, SERHL2, SOD3, U2SURP, MRPS34, ACSF2, DCTN2, EXOC3, ETFB, GPD2, MRPL23, CRYBG3, MRPS30, UCHL5, CSRP1, PSMA4, RBM8A, CAND1, CMPK1, C9, POLDIP2, NCOR2, TESC, C4A, HSPA8, ISG15, ENAH, MRPL46, ATAD1, TMX3, NDUFV3, ATP5PO, KGD4, PDS5B, NECAP1, APRT, TNNI1, NUP98, PDIA3, ELP3, ACTR2, MRPS5, RPS28, RAB11B, INPP5F, YIPF5, MYOT, PSMA1, SQOR, NAP1L4, NCEH1, ALDOA, MLF2, FKBP9, LAMA4, IDH3B, KPNB1, NAXE, SRC, UFD1, HNRNPAB, IAH1, HARS1, SERPINA5, GUCY1B1, HNRNPH1, ECH1, MACROH2A1, PTPA, NUDT9, ARMC10, SMAP1, RPL21, ZFR, GIMAP4, SUN2, F2, PDIA4, ABHD16A, CD44, TTR, FKBP11, PDLIM1, SLC8A1, GPS1, RAB6A, PYGB, RPS6, EIF4A2, PAM, CUL3, NFS1, ATP5PB, NCAM1, PGD, RBM25, QSOX1, XRN2, CKMT2, USP28, CTNNA3, NUDCD3, RAP2C, KTN1, NIF3L1, HNRNPK, MMAB, MYH9, ATP5MK, ZYX, UGGT1, PSMD5, RPL18, CPSF2, CASQ2, CACNA2D1, ACTR3, LAMP2, MAP2K2, SGCE, IRF2BP2, SPTBN1, BLVRA, PKM, TLN1, QKI, LAMA5, SCARB2, RPL9, PSMB8, INPP4B, AARS1, BCLAF1, AKT1, SUOX, AKR1B1, DNAJB6, PSMB5, FETUB, SLC27A1, CHP1, SEPTIN8, AP2M1, BCS1L, LPL, NAMPT, FABP4, COL1A2, ASPH, NASP, AFG3L2, XPO7, LSS, SERPIND1, ELOC, EWSR1, RCN2, TOP3B, GPHN, HSPA12B, PPP6R3, UQCRB, EPN1, COL6A6, RPL37A, THBS4, MAP1S, NT5C3B, ADI1, ACADL, CYB5R1, AK3, RPL10A, SLC3A2, NT5E, SEC62, VIL1, CAV3, HRG, MRPL18, MCM2, SAT2, NPM1, PRDX2, SCN5A, ACY1, PIP4K2B, XIRP1, AKR7A2, SNX12, CUL4A, HERC4, TPM2, MRPL1, MTIF2, RTN3, ESD, PPP1R12A, FBN1, DDX6, ITIH1, PDK3, COLGALT1, UBA3, CCT4, PPP3CB, HOMER1, AUP1, UPF1, VTN, TOM1, MTDH, MSN, TUBA8, ACP1, ACADS, PRXL2A, MLIP, DDHD2, GSK3B, HIP1, CLUH, COL15A1, BAG6, CHCHD6, MYLK3, MTHFD1, LACTB, ALDH18A1, TMEM263, EIF3D, PRPF19, TOP1, DNAAF5, DCAF6, STARD7, SMYD1, PLIN4, RNH1, CBX3, HPRT1, RBM20, SNRPD1, RTRAF, DDOST, HNRNPR, CRYL1, FERMT2, NDUFB11, ALDH7A1, GBP1, RPS15, NIT2, JPH1, GSTO1, CTBP1, PSMD7, RCC1, AFP, ERC1, MANF, P4HA2, HNRNPA3, PSMC2, TMX1, NAPG, ELN, ADH5, TXN, U2AF2, BCAP31, LMO7, SCP2, NECTIN2, SERPINE2, ADCY6, TIMM50, PDCD6, DDX46, TSFM, TUBB, GNA13, USP47, RPL32, SORBS1, LTA4H, NT5C3A, NCKAP1, POLR2B, ECHDC3, SNX1, PFN2, SDR39U1, SF3B3, EMD, NAPA, MRPL13, DDX42, BAG3, RPL13A, EFHD2, C1QBP, VWF, EIF4G1, RPN2, ATXN2, COQ7, REEP5, OGT, DDX3X, NUP155, LPGAT1, CLIC5, NDUFAF7, CENPV, ITPR3, SNTA1, TNS1, PSMC4, LANCL1, PLOD3, XPO1, EML2, NDUFA10, MPI, SCCPDH, MYL7, ENPP1, ACO1, EIF5A, YME1L1, DLD, ROCK2, HSPE1, UBE2M, NDUFAF5, ITIH2, CUL1, PTGS1, ARHGEF12, GALM, MLEC, PLGRKT, ILF2, PA2G4, PSMC5, HSPA5, H6PD, DSG2, G3BP1, PTPN1, PGAM2, CLTC, MAP3K5, GNB1, SPR, JCHAIN, GLO1, SHMT2, ACOT13, PPP1CA, SLC25A10, PACSIN3, HK2, PSIP1, SLC25A3, EIF4E, NAPRT, HYI, RAB18, PSMB4, DTNA, OXCT1, NME2, FXR2, LRRFIP1, TTC38, CCAR2, ATIC, NDUFA7, PBXIP1, TKFC, PPIP5K2, ATP2B4, RPL10, ENO3, SEPTIN7, STX4, FBLN2, LMAN1, SPARC, UBE2O, KIF5B, SLC25A13, FUS, SPG7, SFXN4, CAPZB, BCL2L13, HDHD2, VPS45, DPYSL3, SGCA, PPWD1, EIF4G2, FITM2, ABCB7, RPL17, IFI44L, SRSF4, OPLAH, ZC3H14, THOP1, ACTN1, ENG, POGLUT2, CARHSP1, STRAP, ENO2, MGAM, NDUFC2, MYH7, SNRNP40, STAT3, NDUFA9, DDX39B, HGFAC, ALDH2, SOD2, CDH13, PPP2R5A, MAPK1, ANP32E, ROMO1, DAZAP1, NDUFA11, TRAF6, D2HGDH, CAST, RCC2, LSM3, ACTBL2, WFS1, PDE3A, VAMP3, TRIOBP, MRPS9, ATP2A2, HADHB, CUL2, CYP27A1, MTMR9, SRP72, PITPNB, BZW2, OLA1, SRM, RNF114, MRPS10, EEF1B2, MT-ND5, FAM120A, DES, HSP90AB1, UBE4B, NOP56, GANAB, UBE3A, OSBP, TINAGL1, CRK, CDC42BPB, CLEC3B, TIA1, SPATA20, HDHD3, SLC25A1, CCT6A, PAIP1, UBL5, VARS1, ARPIN, DHRS7C, GDI2, AGO1, PYROXD2, TRAPPC1, CDC42, PSME2, HINT1, HNRNPM, FAF2, VPS13C, ACAD10, NUTF2, AASS, NDUFA12, PURB, RPL3L, ACOT6, MYL6, LPP, SPTAN1, ACSS2, FMOD, AK4, SNF8, FSCN1, MRPS22, PARP1, SPAG9, DBNL, PSMA2, PARVA, AAK1, GSR, SLC25A11, COPS8, TXNL1, CSTF1, TRIM25, TRMT10C, NUP210, SAR1B, SIRT2, GLRX3, ILKAP, AP2A1, FGG, PSMD1, APMAP, ENDOG, PSMC6, STOM, ASRGL1, NDUFA8, COL18A1, TSLIG3A, FKBP3, MYL4, NAA15, SKIC2, SNX5, EEF1G, MLYCD, PSAP, PBLD, CLPB, ERMP1, PRUNE1, NDUFS6, FIS1, WDR1, ARPC2, PDPR, KIAA1217, SRSF3, ZCCHC8, MYPN, NADK2, DNAJC13, RAB1A, USO1, TALDO1, TACC2, NARS1, MRRF, DNAJB5, ATPAF2, C5, VAPB, RPL7A, TJP1, SPTB, PURA, EIF4A1, GTF2I, ACTC1, LANCL2, TPP1, RAB7A, SSR1, MMS19, CCT7, CLNS1A, PGAM1, CAVIN3, SMS, TMEM70, SUPV3L1, FILIP1, CLIC1, ALDOC, LMCD1, PSMB6, SLK, SWAP70, CLINT1, PNPLA8, AARSD1, EXOC2, EVPL, XPO5, RPS27, MYOM3, SIRT5, LDHB, PDIA6, SUGP2, RMDN1, MCAM, DPYSL2, PLIN3, TAGLN, FAM162A, VPS35, LRRC47, MB, MPP1, SORBS2, SGCD, PHKB, TRIM54, PHLDB1, RPL22, PSMB7, RHOT1, NUDT5, PIK3R1, PRELP, CSPG4, MTX1, GOT2, EIF2A, CS, F9, PPID, EZR, PIGS, DYNC1H1, DIS3L2, GMPR, RPL26, ISCU, PZP, RPLP2, PITHD1, RPS24, PROS1, COPZ1, YWHAQ, RRBP1, FBP1, KYAT1, SEC31A, RPA1, PCNT, CAVIN1, TXNDC17, VAPA, MAP4, KCTD12, NUDT19, FAH, PFKFB2, PTPN23, DNAJA4, CRAT, RUVBL1, PCBD1, GNPDA1, COL4A1, PPP3R1, ABCE1, VDAC3, GGPS1, PSMD8, TCEA1, HADHA, CORO1A, CYP20A1, PIGR, IARS1, UBL4A, ACADVL, RSL1D1, HMBS, CSRP2, TGM2, HNRNPDL, HIBADH, HDLBP, COASY, MYH2, ATP1A3, ARFGAP2, PPP2R3B, ACSF3, CACNB2, VCL, PLOD1, LGALS1, HNRNPUL2, DNAJB4, GPT, COPS7A, MAPK14, ITGA1, ACTN4, GNB2, KRT2, RAB3GAP1, PAK4, RPIA, ACOT9, CYB5A, RAB2A, DMD, EHD2, GPX4, NRBP1, MAPKAPK2, IDH3A, RPS6KA3, PSMD6, SMIM20, BAK1, PCCB, HSPB7, NDUFV1, TARDBP, ATP5F1B, ACSL1, APOA4, PRCP, FHOD3, AP3B1, PXT1, HCLS1, ITM2B, DRG2, TIPRL, FN1, COQ4, PRDX3, PLXNB1, DDAH1, CNOT1, DST, WARS2, SEPTIN5, QDPR, NAGK, ANKS1A, NACA, CBX1, MYH11, COX7A1, MESD, PCBP2, RPS9, DSP, CD34, AMDHD2, TUFM, SLC16A1, NEDD4L, TMX2, NLN, NT5C1A, PANK4, STAM, GNAI1, PFKM, DHX9, MRPL4, CKAP5, BPNT1, PHB1, RASIP1, EIF3E, RPS2, ANXA5, METAP1D, SYNJ2BP, CP, DDX17, ANKMY2, DAP3, CFL2, ITIH3, MRPS27, SLC20A2, HIKESHI, VCAM1, NDUFB9, LAMTOR1, NDUFS2, OGDH, GFPT1, GLOD4, PSMD12, HSPH1, KHDRBS3, MYH14, YKT6, CFL1, OTUB1, SUMO2, PNPO, HAPLN3, SEC24C, NSDHL, SLC25A51, HNRNPC, LASP1, ADK, FLNA, TPD52L2, CSRP3, B2M, ADD3, MYL2, COL4A2, PPP2CA, NRAP, PICALM, TFRC, RAB5C, MIA3, FTL, COL12A1, C8B, YWHAZ, EFL1, TXNRD2, F12, SYNPO, CNBP, M6PR, SLTM, TOLLIP, PFDN2, LARP1, CPSF6, CA4, UBE3C, GPX1, ILK, PYGL, PTBP1, HSD17B12, CALU, BLVRB, EIF1, OMA1, RPS3A, AKR1A1, PGRMC1, THBS3, NT5C2, CLIP1, NCBP1, HBB, GNAS, LAMB2, UCHL1, PCCA, PPP1CC, ATP5MF, PPP4C, SH3BGR, COXFA4, MSRB2, CTNND1, COPS3, RDX, MSI2, ATP5ME, ACYP1, PSMC3, BOLA3, GAPDH, SH3BGRL3, SYPL1, TTN, LUM, PSMA5, PSMA6, SFXN3, CAPN1, ATP6V1A, NEBL, SMC3, PCBP1, TUBA1B, BCAP29, PAFAH1B3, LARP4B, LAMA2, GYS1, TWF1, VDAC1, ATPAF1, RPS13, SAFB2, LMNA, ITGA6, ESYT2, SF3A1, SPRYD4, SGCG, RBM4, PRKAG1, FLII, RPL23A, PCMT1, SMYD5, TXNDC9, NLRX1, CPT2, TMEM109, CIRBP, MT-ND1, CUL5, TRIM55, LSM8, HDAC2, CSE1L, RAB21, ITGB3, DDT, SF3B1, ATP1A1, SDHB, VPS26A, ASPN, LRPAP1, OPTN, RPLP0, TBCC, ALDH1L2, PLPBP, VDAC2, HNRNPUL1, NDUFS8, RANGAP1, SNTB1, SNX9, TACO1, KRT10, AUH, LDB3, NUMA1, PPM1B, PPP2R5E, MIX23, PPFIBP1, CASK, CHCHD3, NDUFB8, RAB12, DHRS7B, HNRNPA0, DDX21, CCDC93, PSMG2, HSPB8, SEC23A, FABP3, ACAA2, HNRNPA2B1, KPNA3, MVP, GRHPR, PALM2AKAP2, PEPD, AHSG, RPS14, RAB3GAP2, OPA3, RABGEF1, CYFIP1, DYNC1LI2, CCT3, GPD1, MYOM1, TBC1D4, SIRT3, RPL19, NDUFAF1, TMEM143, CKM, CTTN, PPP3CA, THRAP3, ARHGEF1, EPHX1, TSN, COMMD10, MYH10, DBT, SNTB2, DSTN, SYNCRIP, DHODH, RABEP2, ARF4, NARS2, MIPEP, EMILIN1, YWHAE, CALR, MAOB, CCDC51, HSD17B8, ARPC1A, COQ6, APOOL, METAP2, CAP2, COL14A1, EEF2, PGM3, USP2, CELF1, RPN1, AKAP13, DCP1A, DUSP23, NCSTN, DYSF, ACSS1, FKBP1A, ECHDC1, LNPK, GEMIN5, HSPA2, LDHA, PRPSAP1, PPP3CC, JPH2, PTS, AGT, EIF2S1, CSTB, MCCC1, COQ3, DEK, PLEKHA5, AAMDC, ANP32B, PFKP, ACO2, COL6A3, TNNT2, HOOK3, SERPINB2, PPP1R7, SLC25A4, RAB5A, UBA1, IMMT, MACF1, COQ9, COPS2, NANS, EEA1, PON2, C7, RCN1, HECTD1, RALA, LAP3, UBB, HDAC6, AGO2, RALB, PRKRA, NUCB1, MYBPC3, ERLIN2, AGK, LTBP4, NHERF2, RPS5, CCDC69, RPL8, LGALS3, LRRC59, RPS7, F13A1, TFAM, COPS5, NDRG4, TCF25, SEPTIN11, RTN4IP1, TATDN1, TMOD1, CYRIB, ATP2B1, PDLIM5, CNN3, STAT1, EPHX2, CBFB, CMBL, MYH7B, SPON1, TPM3, VPS25, EEF1A1, ATP5PF, PRDX1, TUBGCP2, RAD23A, ARMC1, APEX1, KYAT3, TMOD3, PSAT1, LMNB2, ATP6V0D1, SNRPA1, GLS, G6PD, PTGFRN, H2AZ1, RPS8, CCDC141, RAB9A, SRSF7, TCERG1, TPP2, SRI, PNPT1, SERPINB1, AASDHPPT, AK2, TGFBI, MAPRE2, F11R, PPIA, DUSP3, ADSS1, MX1, NRP1, GOLGB1, ETF1, ARL8A, APOA1, EPRS1, ALYREF, GLUD1, DNAJC19, SUN1, CANX, PALMD, NDUFA2, UBXN6, LRPPRC, BSG, CAT, DDX5, NDUFV2, DHRS7, HSCB, COL3A1, EPB41, DDAH2, FASTKD4, NPLOC4, GDI1, PPM1F, ST13, BCKDHA, HSP90AA1, TXNRD1, YARS2, SSBP1, APP, SDCBP, PIN1, IARS2, FLNC, NID2, OAT, TSLIG3B, CPB2, ALDH16A1, ACADSB, RPL7, CYCS, ENO1, DTYMK, ITPA, MAT2A, ADIPOQ, SF1, ACSS3, PRPF4, CLPP, NDUFAF6, TMEM201, SLC25A46, ADHFE1, FLOT1, EHD1, WBP2, RPL5, RHEB, NDUFS3, BCAT2, SAE1, PITRM1, DUT, MIGA2, MYOF, FUNDC2, UFL1, RPS20, MCM3, MMUT, PPP1R13L, DOCK7, ZFYVE16, CORO6, IQGAP1, HP1BP3, DDB1, GAA, TANC1, SACM1L, COX6C, ABLIM1, TPR, GALK1, HMOX2, LSM7, NAP1L1, HSP90B1, ABCF3, SF3B2, MT-CO2, NEK9, PXN, SELENBP1, ACAT1, IMPDH2, TAGLN2, COL1A1, TNXB, CRYZ, STRADB, MRPL27, MRPL16, SH3GLB1, PARVB, PGM5, TOM1L2, SYNPO2L, SND1, PTP4A2, SIPA1L2, ACOX2, SNRNP70, NIPSNAP2, ATP6V1B2, PAK2, EHD3, YWHAH, PYCR2, COX6B1, CFH, FGA, AP2A2, TST, AP3M1, FXR1, PGK1, HSDL2, LGALSL, FNDC3A, AFDN, SMC1A, DARS1, DHTKD1, CDH2, RALY, NIBAN2, LARS1, ATP5F1C, NUDT21, PPA2, CEP170, ALDH6A1, USP14, CSTF3, CALCOCO1, RPL23, ALDH9A1, ITGA7, AGPAT3, RTN4, CTNNB1, EIF3J, PRDX5, NES, RPS17, VLDLR, HHATL, PCM1, PDE12, YBX3, CBR4, VPS36, ARPC1B, RAD23B, ACLY, PSMC1, BZW1, TAP1, PRKACB, NEK7, PGM1, NSFL1C, ACIN1, MPC2, PCYT2, MFN2, RBMX, SMARCC2, GET3, NUDC, GPX7, DNM2, CPNE1, SUGT1, TIMM9, PPP2R1A, PTPN11, SDHA, ARF6, WDR5, RPL6, MYO1C, PGP, USP7, DHDH, MECP2, SCRN3, PSMA7, RAP1A, TOP2B, MRPL2, MRPL9, OBSL1, PDK1, WRNIP1, LRRC20, ANKRD1, CNP, PLA2G7, FHL1, RTCA, SNRPD2, HMGCL, GOLGA4, SLC25A20, SRL, PSMD2, S100A8, CRKL, DBN1, LNPEP, KHSRP, DSC2, LZTFL1, ACTR10, PALLD, DYNC1LI1, MRPS11, SLC12A4, RPL27A, GAPVD1, SNU13, P4HB, COQ8A, ARAF, FABP7, PDHB, PPP2R5D, SUCLA2, HP, MAP3K20, PTGIS, IMPA1, PIGT, WDR82, RBM14, CCT2, PDXK, STAU1, CFI, RPL14, STRN3, TRIM28, NUCB2, ARHGAP35, IDE, EIF3I, GPD1L, NAXD, CIAO3, AP1B1, AK1, EIF2B3, HSPG2, AARS2, RBBP4, RAB10, MYH4, SLC25A12, ARPC4, MAPK3, HBE1, GCN1, NPEPPS, LAMP1, ABHD14B, APEH, SBDS, MAN2B1, ITIH4, KNG1, ZNF207, FGB, PITPNA, CDIPT, ADPRHL1, VASP, DNPEP, HSD17B4, CAP1, TLR9, PLA2G4A, L2HGDH, A2M, NME3, EPB41L2, SMTNL2, NUP93, UBE2L3, ECHS1, ATP6V1F, SRP54, MRPS25, NDUFS5, FBLN5, CTH, PSMD9, PRPF6, LTF, PPIB, BDH1, DNM1L, FASN, AP1M1, RNF123, CCDC47, HIBCH, CPPED1, HAGH, CNDP2, ETFA, PDHX, TMPO, GRB2, ITGB5, PRKAR1A, ABHD12, ANXA7, ALAD, PYGM, ISCA2, SUCLG1, APIP, XPNPEP1, EIF2S3, PSMD13, MTCH2, THY1, GNAO1, GCAT, PSMD3, NAV1, SYNPO2, USP5, GFM1, PGAM5, UNC45B, TRIP10, ITGAV, STUB1, LAMB1, DCAKD, DHX36, SEC13, EEF1AKMT1, NOP58, ANXA6, AKAP12, GNAI2, PDCD6IP, NDRG2, C3, BLMH, GCLM, PKP2, DECR1, NSF, DPP9, SARS2, CTNNA1, STXBP3, YIF1B, SEC61A1, CKB, IPO5, MTUS2, MOB1B, MECR, EPPK1, GYG1, PPM1A, NPEPL1, FYCO1, LYPLA1, RPSA, SUCLG2, PRMT5, STK26, MGST3, PLG, KPNA6, SLC4A3, NDUFS4, NFIA, ANKRD17, MRPS7, NDUFB7, DNAJA1, FH, ACOT11, CISD2, GPC1, PSMB3, RIC8A, PAPOLA, COPZ2, ERP29, PLEKHA7, TXNDC5, SLC12A7, RACK1, VCP, EIF4H, ATP5PD, DCAF8, MYOM2, HSPA4, GLG1, C4BPA, STAT5B, ALCAM, MTREX, MAVS, NDUFA5, RABGAP1, GTPBP1, COQ10B, CCAR1, PPP1R12B, GBA1, PREP, OAS1, SH3GLB2, CISD3, SMYD2, NDUFB6, PMPCB, COX5B, PDLIM3, IBA57, NMNAT3, CHID1, EFHD1, TNNI3, TCP1, MACROD1, ANK3, RRAGD, DDX19A, LAMC1, MCM7, ACAD9, RPL12, DLG1, ABI3BP, RWDD1, TIMM44, NUP188, TSG101, LRRC39, SGCB, EIF3L, PRKCSH, BPHL, NDUFB10, ACADM, DIP2C, VPS4B, CFB, MTCH1, KRT19, MFGE8, LIMS1, PTGR3, ECSIT, MAT2B, IST1, EIF4A3, NMT1, EMILIN2, OCIAD1, EIF6, CDK11B, METAP1, PECAM1, ARPC5L, TMEM33, RPS16, COPG1, PM20D1, RANBP3, RBM12, PCYT1A, TRAP1, DNAJB11, RPL4, SNRNP200, ERGIC1, SNCG, DENR, ECI2, APPL1, AMACR, CRYAB, SON, HSPB6, CAMK2B, POLR2A, HNRNPL, RBPMS, LCLAT1, GSTZ1, RMND1, VIM, LRRC40, SRSF10, NAA50, COPB2, TPM1, TM9SF3, SYNM, APOB, VCAN, FBN2, SRPK2, MATR3, SERPINF1, DHRS4, MRPL15, ERP44, ADD1, OBSCN, HNRNPD, ECPAS, WASHC5, FTH1, AHSA1, ELAVL1, MSRB3, PLS3, APPL2, ESYT1, ARL1, HINT2, EPB41L1, TRNT1, PDHA1, CHD4, AHCY, CXADR, PFAS, ACTB, CPT1A, HK1, RAC1, YWHAG, ACTN2, PSMB1, TUBB4B, MRPS23, SNRPN, ETHE1, LEMD2, EIF3F, RPL24, PHKA1, TMED9, BCAS2, DDX1, BGN, GLB1, HGS, MRPL37, NDUFS7, HNRNPA1, KLHL41, FDPS, FKBP5, CCT8, TOMM40, CTSD, EHHADH, CAV2, EEF1A2, MGLL, PSMD4, COPS4, NUDT3, PSMD14, STK24, FECH, ILF3, MPP7, ATP5F1A, UTRN, ATP6V1C1, THBS1, ARCN1, AKAP1, ACTA1, CAB39, UQCR10, UBA2, RARS1, NID1, NIBAN1, HRC, ARHGAP1, LPCAT3, XDH, UBE2K, PRPS2, YWHAB, TPI1, TARS1, FIP1L1, PHGDH, PELP1, DKC1, CAMK2D, SRRT, SGTA, POR, ABHD11, PTGR2, SNRPA, PTPRM, RPS12, SERPINF2, RBBP7, RBM3, EIF3G, RIDA, LMAN2, WDR77, BAG2, ARHGEF2, CPOX, HUWE1, HMGB1, UBE2N, ACYP2, FUBP1, AIMP2, SYNE2, RFTN1, MTFR1L, POFUT1, CAPRIN1, PAFAH1B1, PEBP1, NDUFB1, RAB5B, RYR2, GCDH, CAVIN2, TMED2, PSPH, AHNAK, RHOA, TNPO1, RDH13, TF, MRPL44, SERPINH1, EEFSEC, KANK2, RAB14, ASL, LONP1, NAT10, LCP1, SMAD4, PGLS, PRDX6, MYO18B, PDK2, NDUFS1, JUP, ELOB, ME2, TMEM11, MOGS, DNAJA3, IDH2, ACTR1A, SEPTIN9, OSGEPL1, DDX23, CKAP4, GSTK1, KLHL31, RPS19, UCHL3, CAPZA1, GSPT1, IPO11, HMGB2, SERBP1, CD63, ARHGDIB, PRKACA, SERPINA1, PDIA2, ARVCF, SRPRA, PCK2, TXNDC12, TBL1XR1, SNX18, ITGA9, FBLN1, SNX2, AIMP1, SPEG, HDAC1, NDUFA13, PML, TOR1AIP1, RPS27L, CDC5L, PERM1, DCTN1, HSPB2, PSMD11, KRT5, NNT, AIP, PI4KA, TECRL, MCM6, PFN1, APOC3, MLF1, EXOG, YARS1, TMED4, DCTN4, GHITM, KRT8, SERPINC1, POPDC2, RRAS, NDUFB5, ALB, ZNF384, TOMM70, MRPL47, LTBP1, IGBP1, SCN10A, MYLK, SNX6, TMEM65, HADH, AIFM1, ANXA1, CLU, SCAMP1, MTARC1, ISOC1, HNRNPH3, PRKAA2, RPL28, EPS15L1, SART1, PHB2, C6, ARHGEF10, CISD1, SCAMP3, MYADM, CPT1B, ALDH5A1, GORASP2, GRSF1, UFSP2, GART, THSD4, PSME1, DPP3, PGM2, KRT1, DIABLO, STK38L, MTFP1, RPS11, POPDC1, SLC25A24, CMYA5, ITGB1, PLRG1, RNPEP, PRPS1, DHRS11, PLPP7, NDUFB4, POSTN, CD36, CPNE3, NME1, ATXN2L, NFIC, GOT1, AGRN, HSPBP1, GNPAT, PDP1, CAND2, SCLY, SGPL1, EIF5B, KDM1A, LMOD2, OSGEP, SSR4, TKT, PREB, KRT31, ANKFY1, USP10, LRG1, SART3, EIF3A, SAFB, CARM1, SNX3, FDXR, WARS1, MRPL11, EDC4, ATP5MG, UQCC1, MTA2, SEC24B, SMARCA2, TFG, NQO2, PMM2, RER1, SLMAP, LRP1, SPCS1, ABCF1, MAPRE1, PPM1E, ERGIC3, CORO1B, USP13, TNC, ZC3H15, ATP1A2, PPP2R2A, IGF2R, ACAD8, ANXA11, RPS23, RPL31, PPIF, MT-ATP8, HOGA1, SSRP1, UBR4, UBE2I, DNAJC10, SMPD4, GMPPB, SELENOH, CORO1C, UAP1L1, EFTUD2, ALDH4A1, G3BP2, SMTN, GBE1, APOE, LETM1, CLASP1, DAG1, EIF3H, MCCC2, SRSF1, EXOC7, RRAGA

Column: mmc6.xlsx-DMD3m_vs_WT3m-Unnamed_3
Caption: of which 92 were less abundant and 55 more abundant in the DMD samples (**Table S5**)  Table S5. Lists of Proteins with Abundance Changes in 3-Month-Old DMD versus WT Animals; Related to Figure 4
Genes (135): EPHX1, DECR1, BAG3, SPTA1, CES1, RPL27, COL1A1, SNTA1, PLEKHA5, HGS, PRDX6, FKBP11, RPL23, TUBA1B, ACOT11, ARHGDIB, SCN10A, PLOD3, TINAGL1, SGCA, KRT10, S100A8, DTNA, TFRC, HBB, LXN, TESC, KRT19, THY1, EPB42, RPL18, FASN, LGALS1, PRPSAP1, NDUFV3, RPL31, ISG15, CYB5B, FHL2, FTH1, RPL32, ANK1, RPL13A, HHATL, RPL19, TOLLIP, PITPNB, SNCG, PSME1, DAD1, PLIN4, BPGM, VLDLR, TCAP, PBXIP1, GCLM, GNB1, RPL37A, CMBL, GPX1, SLC4A1, RPS13, SERPINF2, TMEM109, PLOD1, CKAP5, RPL13, HRC, MX1, DHX36, BLVRA, SF3B5, CAT, PTPRM, TIMM13, ECI1, ORM1, SIRT3, HERC4, MYADM, RNF114, RPL28, RPL24, G6PD, TIMM9, FABP4, ACY1, RBPMS, ACSS3, MPC2, A2M, MYL7, RPL21, SGCB, C7, RPL4, DHRS7C, APPL1, MGAM, MAOB, BLVRB, CLU, HRG, MANF, PMM2, COL1A2, ECH1, HECTD1, RPL27A, GPD1, BAG2, NT5C1A, MYL4, FETUB, VAT1, DMD, PLA2G7, HP, KRT2, OAT, DHRS7, GC, ITIH4, GCDH, GFM2, PPP1CC, KRT8, RPS8, PLG, SGCD, AHSG, IGF2BP2, TRNT1, MT-ND1, PHKA1

Column: mmc4.xlsx-DMD3m_vs_DMD2d-Unnamed_3
Caption: many are related to transcription and translation (see Figure S2A for WT and Figure **S3**)  Table S3. Lists of Proteins with Age-Dependent Abundance Changes in DMD Animals; Related to Figure 4
Genes (446): CDK11B, HK2, CTNNB1, CKM, ATIC, PFKP, DIS3, COQ9, SF3B1, SRRT, ALDH1L2, NDUFS8, RPSA, RPL23, HDAC1, ENO1, RUVBL2, LDHA, MYOM2, RPL27, VPS4B, EFTUD2, MCAM, NDUFA5, NFS1, FABP4, SSRP1, SF3B5, AFP, ALDH2, ANP32B, RPL3, HSPB6, RPS13, LAMP1, TRIM28, GPT, RPL3L, ETF1, C4A, MYOT, DDX39B, NOP58, RUVBL1, HCFC1, MTHFD1, FSCN1, POLR2B, AGT, MYADM, IARS1, RAN, PLA2G7, FBL, MTDH, NOP56, CDC5L, DDOST, MCM6, MYL3, RPL24, DNAAF5, SYNM, A2M, EML1, LMNB1, TTR, RHOA, KPNA6, MYOZ2, HP1BP3, SNRPA, EHD4, XPO5, CDC42, ACADVL, NCAM1, ITGA5, ELAVL1, DHX15, PGD, HPX, MYBBP1A, DHX9, GNA13, POSTN, DDX21, AP1M1, TUBB6, HNRNPR, CAMK2B, SUGP2, XRN2, SRSF7, RPS25, SNRPN, PRPF19, CLIC4, TBL1XR1, NDUFS7, HNRNPA2B1, ACTA1, RPS27L, PA2G4, JUP, TUBB, HNRNPA3, VCAN, PYGM, SON, MYOM3, RPS11, GOT1, ILKAP, HSPB3, RPL19, TARDBP, SRL, TUBA1B, EMILIN2, ACTN1, COX5B, MTFP1, HK1, TOP2B, RPL13, GNPDA1, MTA2, H2AZ1, HRG, C3, RBM3, ANKRD1, U2AF2, PALM2AKAP2, HECTD1, SERPINA1, DHRS4, RBM4, SERPINE2, SFPQ, GATD3, TKFC, PRMT1, TIA1, HNRNPDL, RPL18, LCP1, CCAR1, SLC25A6, LMNB2, RACK1, SLTM, ADHFE1, CCDC141, SNRNP40, GC, BPGM, CHD4, SORBS2, NAXE, OGN, DHX36, BCAT2, DCN, UQCRB, PCBP1, SEPTIN10, SUCLA2, PLRG1, TPM2, SAFB, PRCP, RPL7, BDH1, MYLK3, RPL8, TF, HNRNPA1, NDUFA8, BUB3, WBP2, CFH, CTNND1, NAT10, HNRNPK, RSL1D1, COL12A1, WDR5, RPL15, ENDOD1, PCBP2, BLVRA, TNNI1, RPS6, SNRNP200, G3BP1, DDAH2, ILF3, TCAP, EIF3D, COX6B1, HNRNPC, YKT6, TLN1, S100A10, APEX1, HNRNPH3, GPD1, HNRNPUL1, ACSS1, DSTN, RPL32, HNRNPD, PSME1, GOT2, CTSB, PCK2, HMGB1, ATP5ME, CENPV, RPL10A, RBBP4, MYL7, AKR1A1, SEPTIN7, PRPF8, PTPRM, FUS, RPL10, ACTC1, RPL21, PZP, C4BPA, NDUFB9, NAP1L1, NSDHL, RPS2, RPL17, CKAP4, DKC1, NDUFS6, TOP1, AKT1, API5, TST, KHSRP, STOM, GJA1, NDUFB10, REEP5, FN1, RPS9, XPO7, DHRS7C, DEK, HADH, TUBA8, DDX5, ATP5PD, PDLIM1, MAPRE1, CACNB2, BAG6, ENG, CORO6, RPL6, OBSL1, MCM3, ECH1, RAP1A, THRAP3, RPL4, ITIH1, GALK1, MYH10, EEF1A1, DDAH1, EIF3F, SNX18, PRXL2A, TGM2, ACAA2, SND1, MYL4, SNRPD2, APOE, RPL14, SMPD4, RBM14, PHGDH, USP28, SLC16A1, PDLIM5, IGF2BP2, RPS20, LGALS1, ALB, BAG3, VARS1, TNC, RMDN1, CAND1, SERPING1, PGAM1, NEXN, RAC1, TRIM55, AFDN, RPS4X, LUM, ALCAM, TNNI3, ACADM, TUBGCP2, RPS14, PABPC1, UBB, TNNT2, CP, NRDC, XDH, PKLR, NDUFS5, DDX17, SERPINF2, MAT2A, COL6A3, AHSG, ANP32A, ACOT13, JCHAIN, EIF4A3, CYB5R1, ANXA2, SLC12A4, RPL31, TPT1, HSPB2, APOB, CAV3, RPL27A, SF3B3, AIMP2, FETUB, PKP2, PLOD3, RALA, SMC1A, HNRNPM, NASP, APOA4, NUCLEOLIN, GPC1, DAD1, RALY, PARP1, PAFAH1B3, SF3A1, PYCR2, SRSF1, CUL3, DNAJC13, TCERG1, SNRNP70, LXN, HP, ILF2, YARS1, NLRX1, FKBP5, RIDA, EIF4A1, RPS17, SLC20A2, SMARCA2, NES, RPLP0, FHL2, APOH, SEPTIN11, SOD3, PLIN4, CTNNA1, NMNAT3, CDH2, SNU13, ALDH3A2, HNRNPF, NUDT21, EPHX1, RBM8A, SNTB1, ME3, COQ10A, PPIA, SPTA1, UBE3A, RPS3, MTUS2, F9, NDUFB4, ADCY6, SLC8A1, SDHB, DDX42, SSB, ITGA9, HNRNPAB, NFIC, MTCH1, CCAR2, GYG1, SEC13, GPD1L, AARS1, NT5C1A, NDUFB7, COL6A2, CFI, PDS5B, RPL5, RPS15A, SNCG, ORM1, RPL13A, SMTNL2, GCDH, RPN2, DDX46, RPL28, EIF3I, STOML2, SRSF4, CKMT2, RALB, KRT10, NLN, NUP155, PREP, PRDX5, PXDN, FHOD3, KRT8, AKAP13, RAP2C

Column: mmc5.xlsx-DMD2d_vs_WT2d-Unnamed_3
Caption: abundance, of which 153 were less abundant and 37 more abundant in DMD myocardium (**Table S4**)  Table S4. Lists of Proteins with Abundance Changes in 2-Day-Old DMD versus WT Animals; Related to Figure 4
Genes (179): TIMM9, MPC2, RPL31, HMGB1, APOA4, HSPA5, EEF1D, POSTN, PRPS1, CKB, LCP1, COL3A1, RPL27A, APOC3, SERPINH1, RPL3, CP, TIMM13, RPL37A, CNN3, SORBS2, RPS11, BGN, EPB41, CES1, TPT1, THBS4, RPL24, BPGM, FKBP4, SPARC, TACC2, RPL13, GPX1, MESD, LAP3, RPL21, RPL10A, PFKM, NPM1, SDHB, NDUFA7, TMEM263, AARSD1, HECTD1, STIP1, PZP, HBB, RPS2, ACSS3, SERPIND1, SCP2, SNCG, TMX2, RPL8, OXA1L, CACYBP, SSR1, TNXB, APOB, JCHAIN, FXR1, RPS12, ABHD12, IPO7, RPL14, ALB, CLUH, RPL27, MANF, SPTB, RPS17, DDX5, RPL28, LTBP4, KRT2, HSP90AB1, FMOD, EEF1B2, HDHD3, SNTA1, MYOT, CPT1A, ACTR1A, KARS1, GFM1, OGN, RPS13, DUT, KRT8, RPL7, AFP, PCNA, CALU, RPS14, DIS3L2, RPL32, SRSF10, AIMP1, GFPT1, BLVRB, P4HB, RPL23A, PIGR, PLOD1, PDIA6, RPL5, THY1, FKBP5, BAG2, EPB42, HSD17B4, UFSP2, RPL23, ANK1, SEC31A, RPL4, RPL18A, RPS21, GC, HDLBP, S100A8, DDX23, SPTA1, CKM, TNC, EIF2A, NUDC, ANKRD17, FBN2, EPHX2, BAG3, SLC4A1, KRT19, RPL18, TFRC, EIF1, NAPG, DMD, IGF2R, CNBP, TF, APOH, PLA2G7, RPS8, RPL26, APOA1, MYL7, SGTA, HP, PCYT2, EDC4, RPS3A, RPL13A, HYOU1, RPS18, COL1A1, EPS15L1, RPL7A, ARHGEF2, TXNDC12, EIF3H, TINAGL1, XDH, F13A1, SQOR, COL1A2, CDH2, BDH1, FASN, DNAJA1, CORO1A, STUB1, RPL17, HPX, RPL19, RPS23, NACA, CAV3

Column: mmc3.xlsx-WT3m_vs_WT2d-Unnamed_3
Caption: of proteins with age-dependent abundance changes in WT and DMD myocardium are provided in **Tables S2**  Table S2. Lists of Proteins with Age-Dependent Abundance Changes in WT Animals; Related to Figure 4
Genes (691): SND1, RAD23A, SNRNP200, ACYP1, SERPINA1, RPS10, LRRFIP1, ACTN1, TANC1, RTN4, RPA1, PLOD1, HNRNPH1, FHL2, PPP6R3, SORBS1, MAOB, NASP, HNRNPF, MOGS, HSP90AA1, RPL3, EEF1B2, WDR5, NLN, EPB42, SGCD, APOA4, SLC12A7, XRN2, PFKP, CCT4, POSTN, HSD17B10, SRL, KTN1, CCAR1, RBM8A, CCAR2, LGALS1, CYP27A1, PIGR, EIF4E, ITGB1, UNC45B, EIF4G1, RPS6, RACK1, PGAM1, NMNAT3, PTGES3, TOLLIP, CELF1, TOP2B, COL12A1, AP2B1, NACA, RBBP4, PDLIM5, CD44, REEP5, HNRNPH3, PSMD12, EEF1A1, NDUFA8, EMILIN2, APPL1, ALB, RPSA, ECI1, AARSD1, PPIA, U2AF2, CORO6, RAC1, PXDN, HPX, CYB5R1, MYL4, PSMD8, UMPS, PCNA, MTA2, IMPDH2, UBB, PSMA5, CSPG4, LNPEP, YME1L1, WDR82, RPS4X, COPB2, AKR1A1, RPS18, NDUFV1, FUBP1, PRPS1, ECH1, MCM3, ALDH3A2, TFG, HUWE1, SRSF7, ATP5ME, COQ8A, SNTB1, RPL5, APOA1, TNNT2, ETF1, PRDX2, RPL15, DRG2, DDX19A, CALR, PRPSAP1, FN1, HSD17B4, G3BP1, YKT6, CSE1L, DECR1, CARM1, MAPK1, XDH, MATR3, EPHX1, SRSF10, EEF1D, SYNCRIP, NECTIN2, ITPA, ALDH2, BPNT1, HSP90AB1, ME3, OXA1L, COL6A3, SLTM, MTUS2, SPARC, RPS14, ENAH, WFS1, TNNI3, GBP1, ORM1, APEX1, BLMH, TNXB, DDAH1, SF3B3, RPS17, TSN, SFXN3, PTCD3, ALDH18A1, PSMA2, SET, PARP3, THY1, GFM1, RPL8, RPS3, NDUFS8, C4A, CTSB, PABPC4, MDH2, TNPO1, ARHGAP1, DHRS4, NAP1L1, ANKRD1, RPS27L, MCM6, CKB, NT5C1A, SLC20A2, TNC, GMPS, CAT, PPP1R12A, PSMD11, AARS1, LRRC59, PTBP1, RPL10A, CTNND1, NES, RPS21, UQCRB, IGF2BP2, RPL18A, SSR1, GCN1, ANP32B, KPNA6, PSMD1, EMD, PITRM1, ADI1, COQ9, HNRNPA3, ATIC, PSMD6, PUF60, RPS28, RPS2, RPLP0, NMT1, EIF4H, RPS8, DIS3, TBCD, FKBP4, HNRNPR, EDC4, HDAC1, TIGAR, PA2G4, EIF2S3, SF3B5, PSMB7, DSTN, RPL4, HDLBP, TUBA8, SNRPN, GPD2, DHRS7C, RPS15A, RPS9, COX5B, SON, H2AZ1, ANP32A, CAPRIN1, PGLS, EMILIN1, ACTA1, HGS, ACO2, TUBGCP2, P4HB, SNRPD2, NOP58, LTBP1, RPL18, ADD1, TNNI1, RPL22, BPGM, CLPX, MTHFD1, COPA, PRDX1, UBE3A, AKT1, NDUFA2, MAPRE1, EIF2A, GATD3, IGF2R, NDUFC2, PRDX5, RPL31, SGCA, CTNNA1, RUVBL1, COPB1, RPL17, GALK1, NDUFA5, AIMP1, PREP, SNRNP70, NDUFV2, PARP1, NUDT3, COL6A2, EEF1G, PRPF8, IPO7, RPL6, BZW1, SDHB, SPAG9, SOD2, SRSF4, RPL24, TACC2, ILKAP, NCAM1, ACSS1, FASN, ANKRD17, CAMK2B, DCAF8, NDUFS4, NIT2, RPL19, SLC16A1, SYNE1, PFAS, EIF4A1, CCT5, CKMT2, RBM4, THBS1, CP, QKI, RALY, NRDC, ARF1, LMNB1, STRAP, EIF4G2, PCK2, AGO2, COQ10A, PHYH, HECTD1, TUBA1B, IPO5, AHSG, DARS1, CRYBG3, PSMD3, ALDH1L2, PMM2, HRG, MOB1B, RPL13A, RPS16, SAFB, PALM2AKAP2, PLRG1, PICALM, AP2A2, KHSRP, NDUFA12, HERC4, PSMA7, TCP1, GRHPR, NOP56, RPL27, RPS7, HNRNPK, STIP1, BUB3, PCYT2, SLC12A4, TARDBP, EIF3E, YWHAB, STT3A, ILF2, MFN2, FBL, NDUFV3, SMC1A, ISG15, NUDT21, ELAVL1, GPD1, OBSL1, RPL23, ACTR1A, LUM, SF3B1, RSL1D1, SLC25A6, CUL3, TST, RPL23A, AFP, ACIN1, HMBS, PDIA4, APOB, NAPA, EIF6, MYL2, PDIA6, NUCLEOLIN, RAB1A, MVP, MYOM2, KRT19, TCF25, TARS1, MYL3, CLTC, CLIC1, L2HGDH, VIM, A2M, ITGA9, EIF4A3, RPL14, PSMD5, MRPS5, EIF3L, EEF2, PRPS2, AP1B1, NARS1, SF3A1, MRPL13, ACAA2, RBM14, SMC3, PANK4, SNX18, NDUFA7, MAT2A, SEC24C, RPS23, SEC13, JCHAIN, TIA1, ATP2B4, NME2, PFKL, ALDH16A1, PYCR2, DDX39B, DCN, PSMB3, RPL13, NT5C2, EFTUD2, PFN1, MYOZ2, RALB, KARS1, LRPPRC, HNRNPAB, MYOM3, DDX5, VASP, FETUB, IBA57, PCBP1, THRAP3, WDR77, ALDH4A1, TRIM28, RBBP7, FTH1, CDK11B, SSRP1, NAA15, GCDH, FAF1, NDUFS6, SGCB, PRMT1, RAN, EHD4, APOE, TUBB, MAP1B, MYBBP1A, LZTFL1, ALYREF, NDUFB5, DTNA, DDX17, VCAN, DKC1, RPL12, COPG1, PSIP1, WBP2, HNRNPD, CALU, ITIH4, LSM3, RPL9, PDLIM1, ENO1, LDHA, GFPT1, TRNT1, PROS1, STUB1, MYL7, SEPTIN11, NUDC, DDX23, CS, DNAJA1, GAPVD1, PDS5B, RBM3, RPL10, IST1, LARS1, HIP1, SERPINA5, RPL26, SHMT2, HPRT1, TOP1, SRM, DDOST, KPNB1, ACSF2, CCT6A, USP13, F9, RARS1, EIF3D, LASP1, NDUFB8, RPS5, SNRNP40, CKM, MYH7, RIDA, ITGA5, SAE1, IARS1, RPL7A, EPRS1, BDH1, NDUFB7, EIF5B, ADK, ILF3, C3, MYH10, HNRNPL, CSDE1, TUBB6, EIF3H, UBE2M, UBA2, ARCN1, GNPDA1, SFPQ, NLRX1, MCCC1, GPT, GCLM, GORASP2, CLU, NDUFA10, DEK, RPL3L, NAT10, POLR2B, VPS4B, TFRC, NME1, PSMB6, SRSF1, DNPEP, GLS, TPT1, ECHS1, MYOT, PPP1CA, RPS11, EPHX2, CCT2, RHOA, RBM39, RPL7, GFM2, HP1BP3, POLDIP2, MYLK3, MX1, DLST, SLC8A1, RPL28, RPS12, VARS1, DHX9, MACF1, RPL32, AKAP1, SNRPA, CKAP4, PDHA1, TXNRD2, ACTN4, GJA1, MAP1S, HNRNPA2B1, PHGDH, CLUH, VAT1, HNRNPC, CCT7, AGT, CCT8, TLN1, DDX3X, GSPT1, EIF3A, AP1M1, PALLD, ELP3, SNU13, PDLIM4, MACROD1, PRPF19, CDC5L, COX6B1, HNRNPM, SERPINH1, SCP2, SCFD1, WARS1, ARHGEF2, CPT1A, TBL1XR1, NAP1L4, API5, KRT8, RPL27A, ROCK2, HNRNPUL1, CFI, SRRT, PLEKHA5, APOC3, MAPK14, SUCLA2, PABPC1, DDX21, CENPV, HADH, PPP2R5D, NPM1, SNX5, RPL21, PSMD13, EIF3G, SEC31A, AP3B1, EIF3I, C4BPA, PLIN4, PPFIBP1, EIF3F, TCERG1, HNRNPDL, SSB, CCT3, FBN2, ACLY, RPS3A, FSCN1, RPS13, HNRNPA1, RPS20, PFN2, CFL1, CDK5, NDUFS5, GTF2I, PAFAH1B3, BCAT2, ENG, G6PD, ATP5PD, ARHGDIA, STOM, RPN2, DDAH2, CDC42, DHX15, LAMP1, TWF1, UPF1, RPN1, NAPRT, YARS1, SNW1, CHD4, GLRX3, CAND1, NDUFB11, USP28, GPC1
